Paper: PMC8382803
Gene lists read by software from the paper's tables and supplementary files (Rummagene). Names were converted to human gene symbols, whatever the organism studied; row order is not kept.

Column: v1.xml-Table_2-Unnamed_0; v1.xml-Table_3-Unnamed_0; v1.xml-Table_4-Cytokine; v1.xml-Table_5-Unnamed_0
Genes (21): CCL11 CCL2 CCL20 CCL3 CCL5 CXCL1 CXCL11 CXCL5 CXCL8 CXCL9 EGF IL10 IL13 IL17A IL17F IL2 IL33 IL4 IL5 IL6 IL9

Column: v1.xml-Table_6-Cytokine; v1.xml-Table_7-Unnamed_0
Genes (10): CCL2 CCL3 CCL5 CXCL11 CXCL5 IL10 IL13 IL5 IL6 IL9
